Source: Rummagene, which extracts columns of genes from supplementary tables. Genes are given as human symbols even where the study used another organism, and not in the table's order.

Genes (7): DICER1 GAPDH IL18 IL1B MCL1 NLRP3 RCL1
Column: cddis2017219x2.docx-0-Human_gene
Caption: Click here for additional data file

Paper: PMC5520733
